Paper: PMC7310532
Source: Rummagene, which extracts columns of genes from supplementary tables. Genes are given as human symbols even where the study used another organism, and not in the table's order.

Column: 13058_2020_Article_1300.nxml--Cell_line
Caption: platform that covers SNVs, CNVs, and gene fusions for 161 cancer driver genes (Table **3**)  UCD cell line oncogenic alterations as determined by oncomine comprehensive assay v3UCD4ESR1FGFR3RAF1RAD51BFANCD2UCD12PIK3CAFGFR1RAD51CFLT3RNF43SLX4SPOPUCD65NOTCH2FGF3FGF19CCND1GNASCREBBPUCD46TP53TSC2UCD115MYCROS1ERCC2NF1SETD2UCD178MDM2SEC16A-NOTCH1FGFR4
Genes (27): CCND1, CREBBP, ERCC2, ESR1, FANCD2, FGF19, FGF3, FGFR1, FGFR3, FGFR4, FLT3, GNAS, MDM2, MYC, NF1, NOTCH2, PIK3CA, RAD51B, RAD51C, RAF1, RNF43, ROS1, SETD2, SLX4, SPOP, TP53, TSC2
